Paper: PMC9465313
Gene lists read by software from the paper's tables and supplementary files (Rummagene). Names were converted to human gene symbols, whatever the organism studied; row order is not kept.

Column: Table4.XLSX-TableS4-Unnamed_3
Caption: Click here for additional data file
Genes (13): BBS9, C12orf57, C2, C3, C4A, C5, C6, C7, C9, NUCLEOLIN, PLAC8, SUPT20H, TBL1XR1

Column: Table5.XLSX-TableS5-Table_S5_Top_20_differentially_expressed_genes_in_asthma_Markers_previously_associated_with_asthma_are_indicated_in_grey
Caption: Click here for additional data file
Genes (20): ADO, BCL3, CDKN2AIP, DDIT4, GALM, IRS2, MSL2, NUDC, PER1, POLR1F, RASSF3, RYBP, SYAP1, TBCB, TIPE2, TNFAIP3, VPS37B, ZFP36, ZFP36L2, ZNF184

Column: Table3.XLSX-TableS3-Table_S3_Top_20_differentially_expressed_genes_in_multiple_sclerosis_Markers_previously_associated_with_multiple_sclerosis_are_indicated_in_grey
Caption: Click here for additional data file
Genes (20): ANXA1, CASP8AP2, CD27, CD40LG, DNAJA1, FGD3, FKBP4, GIMAP1, GIMAP4, GPR183, HSPA8, JUN, JUND, KCTD5, KPNA2, MRPS6, NOP10, PFDN5, TOR1A, TUFM
